Paper: PMC12128873
Source: Rummagene, which extracts columns of genes from supplementary tables. Genes are given as human symbols even where the study used another organism, and not in the table's order.

Column: Supplemental_Table_S2_PD6vsPD0_CRISPR_dropout_enriched_geneLists.csv--Table_S2_Magesh_et_al_PD6_vs_PD0_CRISPR_dropout_enriched_gene_lists
Genes (47): ACAP1, AJUBA, APPBP2, BCAR3, CCDC6, CDKN2A, CDKN2B, CSK, CUX1, DAZ1, DCUN1D5, DYNC2I2, E2F7, FAM193A, FRMD6, FRYL, FUBP3, GAPVD1, GOLGA1, HOXB7, HOXC13, KLF7, LARP4B, MAP3K7, MAP7D1, MNT, MTFP1, NF2, NIBAN2, OR1L3, PLEKHM3, POU3F2, RBM15, RIC1, SBNO2, SERTAD4, SIVA1, SRSF6, SRY, SYDE1, TAOK1, TCF7L2, TMSB4Y, ZC3H12A, ZMAT3, ZNF318, ZSWIM6

Column: Supplemental_Table_S2_PD6vsPD0_CRISPR_dropout_enriched_geneLists.csv--Unnamed_2
Genes (9): CDKN1A, CNOT4, DHX29, KLF6, PABIR1, PTPN14, TGFBR2, TP53, USP28

Column: Supplemental_Table_S2_PD6vsPD0_CRISPR_dropout_enriched_geneLists.csv--Unnamed_3
Genes (298): AARS1, ACTR10, AFG3L2, ALG1, ALG1L2, ALG2, ANAPC1, ANAPC10, ARIH1, ARL2, ASNS, ATP1A1, ATP5MF, ATP6V0B, ATP6V0D1, ATP6V1A, ATP6V1B2, ATP6V1G1, AURKB, BANF1, BARD1, BLM, BUB1B, BUD23, CCT8, CDC23, CDC73, CDCA8, CDK9, CENATAC, CENPE, CENPN, CHAF1B, CIAO1, CINP, CKS1B, CNOT3, COPS3, COPS5, COPS6, CSNK2B, CYP51A1, DAD1, DARS1, DCAF1, DCLRE1B, DCTN6, DDB1, DDOST, DDX18, DDX46, DDX47, DDX52, DDX55, DDX56, DDX6, DHDDS, DHPS, DHX16, DHX33, DHX36, DTYMK, ECT2, EEF1G, EIF1AD, EIF2B3, EIF2S1, EIF3B, EIF3G, EIF5A, ELP3, ELP5, ERCC2, ESPL1, EXOC1, EXOSC2, EXOSC5, EXOSC7, EXOSC8, FARSA, FCER1G, FDX2, FEN1, FNTA, FNTB, FTSJ3, GET1, GET3, GGTLC2, GMPPB, GOLGA6L10, GPN1, GPN2, GRB2, GRWD1, GSPT1, GTF2H2, GTPBP4, H3-3A, HAUS1, HAUS3, HAUS6, HDAC3, HMGB1, HMGCR, HMGCS1, HNRNPC, HSD17B10, HSPE1, IARS1, ICE1, IGBP1, INCENP, KARS1, KAT8, KEAP1, KTI12, LARS1, LONP1, LPA, LRR1, LSM6, LSM7, LSM8, LSS, LTV1, MAD2L1BP, MBD6, MBTPS1, MCM2, MCM3, MCM5, MCM7, MED20, METAP1, MFAP1, MMS19, MNAT1, MOCS3, MSTO1, MVD, MVK, MYBL2, MYH9, MYL12A, NAA10, NAA50, NAE1, NAPA, NAT10, NCAPH, NCAPH2, NCBP2, NDOR1, NDUFAB1, NHP2, NOB1, NOP14, NPIPA8, NRF1, NSA2, NSDHL, NSF, NUP88, OAT, OGT, PAFAH1B1, PAXIP1, PGD, PGS1, PHF5A, PI4KA, PIK3C3, PMPCB, PMVK, POGZ, POLR1A, POLR1B, POLR2A, POLR2C, POLR2D, POLR2J, POLR3C, POP1, POP5, PPIA, PPIAL4A, PPP1R11, PPP2CA, PPP2R1A, PPWD1, PRIM1, PRMT1, PRPF19, PRPF6, PSMC3, PSMC5, PSMG3, PTPMT1, PTPN11, PTPN23, RAD1, RAD9A, RANGAP1, RARS2, RBM25, RCL1, RFC5, RHEB, RNF113A, RNPC3, RPE, RPF2, RPL17, RPL18, RPL21, RPL35, RPL35A, RPL4, RPN1, RPP30, RPP38, RPP40, RPS7, RPS9, RRM1, RRM2, RRP1, RTEL1, RUVBL2, SACM1L, SAE1, SBDS, SCD, SEC61G, SEPHS1, SF1, SKIC8, SKP1, SMC2, SMU1, SNAPC1, SNAPC2, SNF8, SNRNP200, SNRNP70, SPOUT1, SPTLC1, SRCAP, SRP9, SSB, SUPT5H, TAF1C, TARS2, TBCD, TBL1XR1, TECR, TEDC2, TERF1, TERF2, THG1L, TIMM13, TIMM44, TKT, TLN1, TNPO3, TOMM22, TOMM40, TP53RK, TPI1, TRRAP, TSEN34, TTC1, TTK, TUBA1B, TUBB, TUBB8, TUT1, UBA3, UBE2C, UBE2L3, UBE2M, UMPS, USP8, UTP15, VARS1, WDHD1, WDR1, WDR46, WDR55, WDR73, XRCC6, YARS2, YEATS4, YKT6, YRDC, ZBTB11, ZBTB17

Column: Supplemental_Table_S2_PD6vsPD0_CRISPR_dropout_enriched_geneLists.csv--Unnamed_4
Genes (105): ACTB, B3GALNT2, CCT2, CCT4, CDK1, CENPK, CHMP6, CLTC, COPG1, CPSF2, CTAGE15, CTAGE9, DNAJC17, DONSON, EEF1E1, EFTUD2, EIF1AX, EIF3C, EIF4B, GBF1, GEMIN6, GINS4, GNL3, GOLGA8B, GOLGA8F, GPN3, GTF2A2, GTF2H3, H2AC19, HMGB3, HNRNPA1L2, HSPA9, HSPE1-MOB4, HTATSF1, IMP4, INTS14, INTS4, LSG1, LYRM4, MAK16, MDM2, MED12, MED18, MED21, MIMS1, NAA15, NBPF10, NIP7, NMD3, NOL6, NPIPB15, NPIPB4, NUDC, NUDT21, NUS1, PAM16, PDRG1, PNN, POLR1H, PPP1R10, PRELID1, PRPF38B, PSMA4, PSMA7, PSMC1, RPL18A, RPL26, RPL38, RPL41, RPL7A, RPLP0, RPS19BP1, RPS26, RPS3A, RPS4X, RPS5, RRN3, RSL1D1, SART3, SC5D, SF3B2, SF3B4, SMIM26, SNAI2, SNRPD3, SNRPE, SNRPF, SRSF3, TBC1D3, THOC3, TIGD1, TIMM10, TSLIG1, TUBGCP3, U2AF1, URB1, URB2, UTP4, XAB2, ZNF431, ZNF66, ZNF714, ZNF91, ZNHIT2, ZNHIT3

Column: Supplemental_Table_S2_PD6vsPD0_CRISPR_dropout_enriched_geneLists.csv--Unnamed_5
Genes (250): ACAT2, AIRIM, ALDOA, ALG14, ANAPC2, ANAPC4, ANAPC5, ANKRD20A1, ANKRD49, ARL10, ATP2A2, ATP6V0C, ATP6V1E1, BIRC5, BRAT1, BRD4, BRF2, BRIX1, BUB3, CCS, CCT3, CCT7, CDC123, CDC16, CDC20, CDC27, CDC45, CDK6, CDK7, CENPM, CHMP4B, CLP1, COPA, COPE, CPSF1, CPSF3, CTAGE4, CYB5B, DBR1, DDX10, DDX49, DHX37, DKC1, DNAJC9, DPAGT1, DPH3, DTL, DUX4, EEF1A1, EEF2, EEF2KMT, EIF2B5, EIF2S3, EIF3I, EIF4A1, EIF5, EIF6, ELOC, EMC3, ENO1, ERH, ETF1, FARSB, FASN, FAU, FBL, FCF1, FDPS, GAPDH, GEMIN5, GINS1, GTF2F2, HARS1, HAUS4, HAUS5, HEATR1, HERC4, HNRNPA1, HNRNPK, HSCB, HSD17B7, HSPA5, IMP3, INO80C, INTS11, INTS3, INTS9, KIF11, KIF23, KPNB1, KRT14, KRT17, MAU2, MCM6, METAP2, MYC, NBPF11, NCAPG, NDC80, NEDD8, NELFB, NFS1, NLE1, NMT1, NOC4L, NOP58, NPIPA1, NPIPA2, NPIPB3, NPIPB6, NPIPB8, NPIPB9, NPLOC4, NPM1, NUTF2, OSGEP, PAK1IP1, PCBP1, PCNA, PDCD2, PES1, PGAM1, PGK1, PHB1, PLK4, POLD1, POLR1C, POLR2B, POLR2E, POLR2G, POLR2I, POLR2L, POLR3A, POLR3H, POP7, PPIL2, PPIL3, PPP1R12A, PPP4C, PRELID3B, PRIM2, PRMT5, PRPF38A, PRPF8, PSMA1, PSMA2, PSMA6, PSMB2, PSMB3, PSMB4, PSMB5, PSMB6, PSMB7, PSMD14, PSMD2, PSMD4, PSMD7, RAD51, RAN, RBBP4, RFC3, RFT1, RNGTT, RPL10, RPL11, RPL13, RPL13A, RPL15, RPL19, RPL23, RPL24, RPL27A, RPL3, RPL31, RPL32, RPL36, RPL36AL, RPL37, RPL39, RPL5, RPL6, RPL7, RPL8, RPL9, RPLP1, RPLP2, RPS11, RPS12, RPS13, RPS14, RPS15, RPS15A, RPS16, RPS18, RPS19, RPS2, RPS27A, RPS29, RPS3, RPS6, RPS8, RPSA, RPSA2, RRAGC, RSL24D1, RTF2, RUVBL1, SAP18, SCAP, SDHD, SEC22B, SF3A3, SF3B3, SLC31A1, SMC4, SNRPA1, SNRPD2, SOD1, SPATA31A3, SPATA31A6, SUPT4H1, TCP1, TIMELESS, TOE1, TONSL, TRAPPC8, TRIM48, TRMT112, TUBG1, TUBGCP2, TXNL4A, U2AF2, UBC, UBL5, USP17L11, UTP23, VCP, VHL, VPS25, WDR12, WDR18, WDR43, WDR5, WDR74, WDR77, WDR82, XPO1, XRCC5, YARS1, ZPR1
